Paper: PMC7192794
Source: Rummagene, which extracts columns of genes from supplementary tables. Genes are given as human symbols even where the study used another organism, and not in the table's order.

Column: v1.xml-Table_1-Symbol
Genes (20): MSTN, CCNA2, TP53, RBL2, CASP3, CDK4, BAD, CASP9, CCND1, BCL2, CDKN1B, RB1, APAF1, CDK6, RPL37A, CASP8, FNDC5, FST, CDKN1A, CDK2
